Paper: PMC3386189
Source: Rummagene, which extracts columns of genes from supplementary tables. Genes are given as human symbols even where the study used another organism, and not in the table's order.

Column: pone.0039801.s008.xls-Sheet1-Unnamed_4
Caption: silico co-expression signatures in clinical prostate cancer samples were analysed (Table 1 and Supporting **Table S3**)  The genes co-expressed (R >0.5 and P<0.001) with AIM1 , ERGIC1 , TMED3 or TPX2 in clinical prostate cancer samples (n = 66–329) in silico , and utilized in Table 1 . (XLS)  Click here for additional data file
Genes (353): ABCC4, ABHD10, ABHD2, ACAA1, ACACA, ACADSB, ACLY, ACO2, ACOX1, ACP3, ACSL1, ACSL3, ACSS1, ACY1, ADI1, ADPRM, ADRB1, ADRB2, AFF3, AGTRAP, ALDH1A3, ALDH3B2, ALDH4A1, ALDH6A1, ALG2, ALG8, ANKH, ANXA3, APPL2, APRT, AQP11, ARCN1, ARF1, ARFGEF3, ARFIP2, ARG2, ARHGAP6, ARHGEF26, ARL1, ATOSA, ATP2C1, ATP6AP1, ATP8A1, AUH, BAIAP2, BCAM, BCAS1, BCAT2, BDH1, BEND4, BIK, BMPR1B, BTD, C1orf116, C9orf152, CAB39L, CAMKK2, CANT1, CCDC47, CDH1, CFAP69, CHCHD1, CHP1, CHRM1, CIB1, CNDP2, COBL, COBLL1, COG5, COMT, COPS7A, COPZ1, COQ4, CORO1B, CPNE4, CREB3L1, CREB3L4, CRYL1, CTDSP1, CTH, CUX2, CWH43, CYB561, CYB561D2, CYB5D2, CYFIP1, CYP39A1, DCTD, DCXR, DDAH1, DELE1, DHRS7, DHX32, DNAAF4, DNAH5, DOP1B, DPAGT1, ECHS1, ECI2, EEF2, EIF2AK1, EIF2AK4, ELAPOR1, ELK4, ELMO3, EMC10, ENOSF1, ENTPD5, ENTPD6, EPHX2, EPN3, EPS8L1, ERBB3, ERGIC1, ERMARD, ESRP2, EXOC7, F2RL1, FAAH, FAM174B, FBXO25, FKBP11, FKBP5, FLNB, FMC1, FOLH1, FOXA1, FUCA1, FXYD3, FYRD1, G6PC3, GALNT7, GCAT, GFPT1, GIGYF2, GJB1, GLUD1, GNMT, GNPNAT1, GOLM1, GOLM2, GOT2, GPR108, GPR160, GRTP1, GSTZ1, GTF3C1, GUCY1A1, GYS1, H2AC6, H2AJ, HEBP2, HERC6, HGD, HID1, HMG20B, HMGCS2, HMGXB3, HOMER2, HOXB13, HPN, ICAM3, IDH1, IDUA, IMP3, IQGAP2, IVD, KCNN2, KDELR2, KIF5C, KLK2, KLK3, KLK4, KRT18, L3MBTL2, LDLRAP1, LGALSL, LINGO4, LMO7, LONP2, LPAR3, LPCAT3, LRIG1, MAGED2, MAN2B2, MAOA, MAP7, MBOAT2, MESP1, MGST2, MIA3, MIOS, MLPH, MME, MMP26, MPC2, MRPL40, MSMB, MTARC1, MTG1, MXD4, MYDGF, MYO5C, NAAA, NANS, NAPA, NCOA4, NDRG3, NDUFV2, NECAB3, NECTIN2, NEDD4L, NEIL1, NFIX, NKX3-1, NOL3, NPDC1, NUDT4, NUDT9, OAZ3, OR51E2, ORAI3, P2RX4, P4HB, PAFAH2, PAPSS1, PCCA, PDIA5, PDLIM5, PDXDC1, PEX7, PGM3, PHAF1, PHF12, PIEZO1, PIGH, PIGV, PITPNA, PLA2G6, PLEKHH1, PLPP1, PLPP5, PLXNB2, PMEPA1, PNKD, PNPLA7, PPP3CA, PRR5, PSD4, PTPN13, QDPR, RAB17, RAB18, RAB27B, RAB4A, RABEP2, RAP1GAP, RBM47, RDH11, REEP6, REPS2, RETSAT, RGS10, RNF103, RUSF1, RWDD2A, SCARB2, SCCPDH, SCP2, SDF4, SEC14L2, SEC23B, SEC61A1, SEMA4A, SERPINB6, SGSM3, SH3RF1, SHLD2, SIDT2, SIM2, SLC22A5, SLC23A2, SLC30A4, SLC35F5, SLC39A10, SLC39A6, SLC39A7, SLC44A4, SLC45A3, SMCO4, SMDT1, SMIM14, SMPD1, SND1, SPDEF, SPON2, SRPRA, STEAP1, STEAP2, STEAP4, STRADB, SURF4, SYNGR2, SYTL1, TBC1D4, TBL1Y, TCEA3, TCTA, TDRD6, TM7SF2, TM9SF1, TM9SF3, TMBIM4, TMC4, TMCO4, TMED10, TMED3, TMED4, TMEFF2, TMEM125, TMEM134, TMEM192, TMEM230, TMEM254, TMEM268, TMEM33, TMEM80, TMEM87A, TMEM98, TMPRSS2, TOM1L1, TP53INP1, TRADD, TRIM36, TRIM68, TRPM4, TRPM8, TRPV6, TSPAN1, TSPO, TTLL12, TUT7, TXNRD2, UBE2J1, VIPR1, WDR45, YIF1A, YIPF1, YIPF3, ZBTB16, ZG16B, ZNF350, ZNF552

Column: pone.0039801.s008.xls-Sheet1-Unnamed_8
Genes (101): ACAA1, ACP2, ACSS1, ACY1, ALG14, ARFIP2, ATP6V0E2, C1orf116, C9orf152, CANT1, CDH1, CERS4, CIMAP3, CMPK1, CNPY2, COPG1, CPLX3, CPNE4, CRB3, CWH43, CYB561D2, DBI, DCXR, DDT, DHCR24, DHRS7, DNAJC10, EIF2AK3, EPN3, ERGIC1, ESRP2, FAAH, FBXO25, FGFRL1, GMPPA, GOLGA5, GOLM1, H2AC7, H2AJ, HEBP2, HERPUD1, IGSF5, IL20RA, KDELR2, KLK15, KLK2, KRT18, KRTCAP3, LMAN2, LSR, MANF, MAP7, MESP1, MLPH, MYDGF, NANS, NPR3, OAZ3, P4HB, PDIA3, PDIA5, PEBP4, PLPP1, PLPP5, PMEPA1, PRDX4, PRR15L, RAB17, RABEP2, REEP6, RPN2, SAR1B, SEC61B, SERF2, SERPINB6, SLC17A5, SLC2A12, SLC35F5, SLC44A3, SPDEF, SPINT2, SPON2, SSR3, SSR4, STEAP4, STYK1, TACSTD2, TMED3, TMEM125, TMEM134, TMEM254, TMEM263, TPRG1L, TRIM36, TRIM68, TRPM4, TSPAN1, TXNDC15, UQCRQ, WWC1, YIPF1

Column: pone.0039801.s008.xls-Sheet1-Unnamed_12
Genes (376): ABRACL, ACBD6, AGO2, AKIP1, ALYREF, ANLN, ARPC5L, ASF1B, ASPM, ASTE1, ATAD2, AURKA, BFAR, BMP8B, BRIX1, BSPRY, BUB1B, C21orf58, C9orf40, C9orf78, CABLES2, CARHSP1, CCDC102B, CCDC28B, CCDC43, CCDC59, CCNA2, CCNB1, CCNB2, CDC20, CDC7, CDCA2, CDCA3, CDCA4, CDCA5, CDCA8, CDK2, CDKN3, CENPF, CENPH, CENPK, CENPL, CENPO, CENPU, CENPV, CENPW, CEP128, CEP20, CEP295, CEP55, CEP70, CEP72, CEP76, CEP78, CEP89, CEP97, CERS6, CHAC2, CHCHD3, CHRNA9, CHTF18, CINP, CKAP2, CKAP2L, CNOT6, COMMD2, CORO7, CPAP, CPSF3, CSNK1G1, CSPP1, CTHRC1, CYRIB, DARS2, DAZAP1, DCAF1, DCAF12, DCAF13, DCLRE1B, DCTPP1, DDIAS, DDX11, DDX41, DEPDC1, DEPDC1B, DIAPH1, DIRAS1, DIRAS2, DKC1, DNAH2, DNAJA3, DNAJC5, DNMT3A, DNMT3B, DONSON, DROSHA, DSCC1, DSN1, DTL, DUSP12, DYNC2I2, E2F8, ECT2, EHMT1, EIF1AD, EME1, ERCC6L, EXOSC3, EZH2, FANCB, FANCD2, FANCM, FBXO45, FBXO5, FOXM1, FOXO6, FSD1, FSD1L, FZD8, G2E3, GALNT16, GAREM2, GAS2L3, GEMIN6, GEN1, GIGYF1, GINS1, GINS2, GLRX5, GNL3L, GTF3C5, HAUS1, HECW2, HELLS, HILPDA, HJURP, HMMR, HSPH1, HYCC2, IAH1, IFI27L1, IMMP1L, INTS8, IQGAP3, ISY1, JPT1, KCMF1, KCNK17, KCTD5, KCTD6, KDM2B, KIF14, KIF15, KIF18A, KIF18B, KIF19, KIF20A, KIF26A, KIF4A, KISS1R, KLF13, KLHL24, KLK12, L2HGDH, LCMT1, LPCAT1, LRATD2, LRR1, LRRC75A, LRWD1, LSG1, MAD2L2, MASTL, MBIP, MCM10, MCM2, MCRIP2, MED27, METTL26, METTL4, METTL6, MGAT4B, MGAT5B, MIMS1, MIS18A, MIS18BP1, MKI67, MLST8, MNX1, MRGBP, MRPL4, MRPL47, MRPS17, MRPS22, MRPS25, MTERF3, MTFR2, MTRFR, MYO19, MZT1, NAA40, NARF, NAT10, NCAPG, NCAPG2, NDC1, NDE1, NETO2, NHP2, NHSL1, NLK, NLRP11, NRIP3, NSD2, NT5DC2, NTMT1, NUDCD1, NUF2, NUP107, NUSAP1, OBP2B, ODAD3, ORC6, PALB2, PARP2, PARPBP, PATL1, PAXX, PBK, PCLAF, PDRG1, PDXP, PFDN2, PGP, PHF20L1, PIERCE1, PIGX, PIMREG, PKMYT1, PKN3, PLA2G3, PLCXD1, PLXNA1, PNMA6A, PNPT1, POC1A, POLH, POLQ, PPP4R2, PRC1, PRR36, PSMG3, PSRC1, PTPDC1, RAB11FIP4, RAB26, RAB5IF, RACGAP1, RAD18, RAD54B, RBM15, RBM33, RC3H2, RCC2, RHEBL1, RIMKLA, RIPPLY3, RMI1, RMI2, RMND5B, RNF138, RNF19A, RNF34, RPP21, RPS2, RRAGC, RRN3, RSRC1, RTN3, S100PBP, SAAL1, SACK1D, SAMD1, SASS6, SBK1, SCG3, SCGB3A2, SENP5, SERGEF, SETD5, SGO2, SGPP2, SHCBP1, SHMT2, SKA2, SLC25A39, SLC26A9, SLC35F6, SLC39A4, SLC52A2, SLC6A20, SLF1, SMC6, SMG9, SNRNP25, SNRNP48, SPATS2, SPDL1, SPIN4, SRGAP1, STEEP1, STMN1, STRBP, SURF6, TACC3, TAL2, TAOK1, TBC1D24, TBCCD1, TCF19, TICRR, TIMM50, TIPIN, TK1, TM4SF19, TMEM39B, TMEM9, TNFRSF18, TOMM5, TOP2A, TPX2, TRIM59, TRIP13, TRUB2, TSEN54, TTL, TUBB, TYMS, U2SURP, UBA6, UBALD2, UBAP2, UBE2C, UBE2J2, UBE2T, UBE2W, UBE2Z, UBR7, UHMK1, UPF3B, UQCC2, USP37, USP39, UTP23, VKORC1, VPS37D, WDPCP, WDR5, WDR54, WDR76, WRAP73, XPR1, YEATS2, YWHAG, ZFP82, ZMYND19, ZNF114, ZNF367, ZNF408, ZNF420, ZNF488, ZNF566, ZNF567, ZNF585A, ZWILCH, ZWINT

Column: pone.0039801.s007.xls-Sheet1-Unnamed_1
Caption: induction of apoptosis (caspase -3 and 7 activation) were studied as the end-points (Supporting **Table S2**)  The results from the siRNA cell viability and apoptosis assays in VCaP and LNCaP cell lines. The results are presented as B-score, and the results exceeding the hit limit (-2 SD in cell viability and 3 SD in apoptosis) have been indicated with colour.(XLS)  Click here for additional data file
Genes (279): AADAT, ABCC11, ACAD8, ACP3, ACTA2, ACTC1, ACTG2, ADGRF5, ADI1, ALDH1A3, ALOX15B, AMD1, ANO7, ANTXR2, APPL2, APRT, AR, ARFGEF3, ARFIP2, ARG2, ARHGAP6, ARHGEF26, ARMCX5, ASB5, ATP11B, ATP2C1, AZGP1, BEND4, C1QTNF3, C1orf116, C9orf152, CAB39L, CACNA1D, CADM1, CAMK1, CANT1, CCK, CD177, CDH26, CDH7, CDK19, CDKN3, CERS4, CHRM1, CKS2, CLDN3, CLDN4, CLDN8, CNN1, COQ6, COX16, CPNE4, CRISP3, CSRP1, CUX2, CYB561, CYP4F11, CYP4F8, DCXR, DDC, DDX3Y, DEFB132, DES, DHDH, DHRS13, DHRS7, DNAH8, DNASE2B, DPP4, DSC2, DSTN, EFCAB12, EFHC1, EFNA3, EHF, ELAPOR1, ELOVL5, ELP2, ENO1, ENPP5, ENTPD5, EPCAM, EPHX2, EPN3, ERG, ERGIC1, FAAH, FAM110B, FAM3B, FBXO25, FLNC, FOLH1, FOXA1, FOXF1, FYB2, GADD45G, GATA2, GDF15, GHR, GJB1, GLB1L3, GLYATL1, GOLGA5, GOLM2, GOLPH3, GREB1, GRHL2, GUCY1A1, H2AJ, HDAC1, HGD, HLCS, HMG20B, HMOX1, HOMER2, HOXA13, HOXB13, HOXC6, HPGD, HPN, HSD17B4, HSD17B6, IGF1, IGF1R, IGSF5, IHH, IRAK1, IRX4, KCNN2, KCNS3, KLK11, KLK2, KLK3, KLK4, KRT14, KRT15, KRT5, LASP1, LMOD1, LPAR3, MB, MESP1, MIPOL1, MKX, MLPH, MSMB, MTARC1, MTDH, MYBPC1, MYH11, MYL9, MYLK, MYO6, NAAA, NCALD, NEFH, NIBAN1, NKAIN1, NPY, OCLN, ODC1, OR51E1, OR51E2, ORM1, ORM2, OSR2, PAGE4, PARG, PCLAF, PCP4, PCYOX1L, PDE3B, PDIA5, PDSS2, PEX10, PGR, PHF12, PHF21B, PHOSPHO2, PLA1A, PLA2G2A, PLA2G7, PLCG1, PLPP1, PLPP5, PLPP6, PM20D2, PMEPA1, PNPLA7, PPFIA2, PPP1R12B, PRAC1, PSMG4, PTK7, PTTG2, PYCR1, RAB26, RAD21, RAMP1, RASEF, RDH11, RLN1, RUNDC1, SC5D, SCAND3, SCGB1D2, SCUBE2, SEC11C, SEC22C, SELE, SERPINA3, SERPINB11, SETD7, SFRP1, SH3RF1, SHROOM1, SIM2, SIX4, SLC2A10, SLC2A12, SLC44A4, SLC45A3, SLC5A1, SLCO1B3, SMCO4, SORD, SPDEF, SPON2, SPP1, STEAP1, STEAP2, STEAP4, STYK1, SYNE4, TACSTD2, TARP, TBX3, TCF21, TGM4, TM7SF2, TM9SF3, TMC5, TMED3, TMEFF2, TMEM106C, TMEM254, TMEM87B, TMPRSS2, TOP2A, TPM1, TPM2, TPX2, TRIB1, TRIM36, TRIM68, TRPM4, TRPM8, TSPAN1, TSPAN8, TTC23, TTC6, TTC8, TUT7, TXNDC16, UBE2C, UBE2H, UNG, UPK3A, XYLT2, ZFY, ZNF233, ZNF350, ZNF385B, ZNF432, ZNF577, ZNF613, ZNF615, ZNF83, ZSCAN16
